Paper: PMC7733446
Gene lists read by software from the paper's tables and supplementary files (Rummagene). Names were converted to human gene symbols, whatever the organism studied; row order is not kept.

Column: bctt-12-267.nxml--Name
Caption: The aforementioned **3**  Top 10 Genes in the Network Ranked by ClosenessJUNMYCFOSMMP9PTGS2PPARGSERPINE1SPP1MMP1NR3C1
Genes (10): FOS, JUN, MMP1, MMP9, MYC, NR3C1, PPARG, PTGS2, SERPINE1, SPP1
